Paper: PMC7242331
Gene lists read by software from the paper's tables and supplementary files (Rummagene). Names were converted to human gene symbols, whatever the organism studied; row order is not kept.

Column: 41467_2020_15706_MOESM8_ESM.xlsx-SD5_lead_SNVs_in_known_loci-Unnamed_1; 41467_2020_15706_MOESM7_ESM.xlsx-SD4_previously_reported_loci-Unnamed_1
Caption: We performed a primary meta-analysis including 293,0**5**  Supplementary Data 5
Genes (45): ADPRHL1, AFF1, ARHGAP24, CAB39L, CAMK2D, CCNL1, CDH13, EOMES, EPS15, FAT1, FERMT2, FGFR1, FIGN, FOXP1, FRMD4B, GJA1, HAND2, ID2, KCND3, KLHL38, KRTCAP2, LRCH1, MACF1, MEIS1, MKLN1, MYBPHL, NAV2, OBSCN, PAM, PDZRN3, PHLDB2, PLEC, PPARGC1A, SENP2, SKI, SLC25A26, SLC35F1, SLC8A1, SYNPO2L, TLE3, TMEM182, TOP1, WNT11, ZFPM2, ZNF438

Column: 41467_2020_15706_MOESM14_ESM.xlsx-SD11_GCTA_results-Unnamed_1
Caption: < 0.1 at 12 previously not reported and 25 previously reported loci (Supplementary Data **11**)  Supplementary Data 11
Genes (24): CCBE1, DGKB, DLC1, DSP, FAT1, FIGN, GJA1, GJA5, ID2, KCND3, KLHL38, MEIS1, PDZRN3, PHLDB2, PPARGC1A, PRRX1, SLC12A7, SLC35F1, SRGAP1, SUB1, SYNPO2L, TMEM182, ZFPM2, ZMIZ1

Column: 41467_2020_15706_MOESM17_ESM.xlsx-SD14_S-PrediXcan-Unnamed_2
Caption: localized at PR interval loci (within 500 kb from a lead variant; Supplementary Data **14**)  Supplementary Data 14
Genes (107): ACP6, AGAP5, ALPK3, AMT, ARIH2, ATP5F1D, BCAR1, BEND7, BMPR1A, BNIP1, C10orf71, CAB39L, CALHM2, CAMK2D, CAMTA2, CBX8, CDH13, CFAP68, CFAP70, CFDP1, CHRM2, CMTM5, COQ8A, DAG1, DDX42, DEK, DNAH11, EDN2, EFCAB5, EFNA1, EMB, EML6, ENTPD1, FAAP20, FADS1, FAT1, FDPS, FKBP7, GBF1, GORASP1, HCN1, IFRD2, IHO1, IL17D, IL25, KCND3, KDM1B, KPNA3, LRCH1, LRRC75B, MLF1, MMP11, MRPL37, MTSS1, MYBPHL, MYO15A, MYOZ1, NDST2, NEURL1, NPIPA1, NPIPA5, NUDT13, PABPC4, PDZRN3, PHACTR1, PHLDB2, PLCD1, PLCG1, PLPP7, POFUT4, QRICH1, RCAN2, RPSA, RSRC1, SCN10A, SCN5A, SH3PXD2A, SLC12A7, SLC25A26, SLC2A11, SLC6A6, SLK, SMARCB1, SNX1, SPATA20, SPTBN1, SSBP3, STRN, SYNE2, SYNPO2L, SYPL2, TCTN3, TFEC, THBS3, THRB, TMEM182, TPMT, TRAK1, TRIP4, UBE3B, VDAC2, VPREB3, WDR73, XIRP1, ZCCHC24, ZDHHC11, ZHX1

Column: 41467_2020_15706_MOESM17_ESM.xlsx-SD14_S-PrediXcan-Unnamed_16
Caption: localized at PR interval loci (within 500 kb from a lead variant; Supplementary Data **14**)  Supplementary Data 14
Genes (52): AFF1, ALPK3, BEND7, C10orf71, CAB39L, CACNA1G, CAMK2D, CDH13, CHRM2, COQ8A, CRYAB, CSHL1, DEK, DERL3, DNAH11, EDN2, EFCAB5, FAT1, HCN1, ID2, KCND3, KLHL38, KRTCAP2, LAMB2, LRCH1, LSM3, MACF1, MINK1, MYBPHL, MYH11, PCNX3, PDZRN3, PHLDB2, PLPP7, RBPMS2, RCAN2, SKI, SLC12A7, SLC25A26, SLC35F1, SPTBN1, SSBP3, STK11, STRN, SYNE2, SYNPO2L, THRB, TMEM182, TOP1, TRAK1, UBE3B, ZMIZ1

Column: 41467_2020_15706_MOESM15_ESM.xlsx-SD12_VEP_annotations-Unnamed_2
Caption: loci, one from the European subset meta-analysis, and 6 previously reported loci (Supplementary Data **12**)  Supplementary Data 12
Genes (172): ADCY5, ADGRL3, ADPRHL1, ADRB1, AFF1, AKAP6, ALPK3, ARHGAP24, ARHGEF40, ARID2, ASTN2, AZIN1, BEND7, BMPR2, C10orf71, CAB39L, CACNA1G, CAMK2D, CARMIL1, CASKIN2, CAVIN2, CCBE1, CCDC7, CCNL1, CDC7, CDH13, CDH2, CDKN1A, CHRM2, CNOT1, COL13A1, COQ8A, CORO2B, CRYAB, CRYBG2, CSHL1, DEK, DERL3, DGKB, DLC1, DLG1, DNAH11, DPT, DSP, DTNA, EDN2, EFCAB5, ELMO1, EML4, EOMES, EPAS1, EPS15, FAT1, FBXO11, FER, FERMT2, FGF12, FGF14, FGF18, FGF5, FGFR1, FGFR2, FIGN, FLRT2, FNDC3B, FOXP1, FREM2, FRMD4B, GAREM1, GET4, GJA1, GJA5, HAND2, HCFC2, HCN1, HCN4, HDGFL1, HLX, HSPG2, ID2, KCND3, KIAA1755, KLHL38, KRTCAP2, LAMB2, LRCH1, LSM3, MACF1, MAP7D1, MARK3, MEIS1, MINK1, MKLN1, MLF1, MPPED2, MTUS1, MYBPHL, MYH11, MYOZ2, NAV2, NCKAP5, NFIA, NFKBIA, NR2F1, OBSCN, PAM, PCNX3, PDE3A, PDLIM5, PDZRN3, PHF5A, PHLDB2, PLEC, PLPP7, PPARGC1A, PRKCA, PRPS1L1, PRRX1, PTK2, RAP2B, RBPMS, RBPMS2, RCAN2, RIC8B, RYR2, SEMA3A, SENP2, SIPA1L2, SKI, SLC12A7, SLC25A26, SLC27A6, SLC35F1, SLC6A15, SLC8A1, SMYD3, SPSB3, SPTBN1, SRD5A3, SRGAP1, SRL, SSBP3, SSPN, STARD4, STK11, STRN, SUB1, SYNE2, SYNPO2L, TCF21, TESC, TFEB, THRB, TLE3, TMEM182, TMEM198, TMEM26, TMEM59L, TOP1, TRAK1, TRPM3, TSC22D2, UBE3B, USP28, WNT11, WT1, XPO7, ZFPM1, ZFPM2, ZMIZ1, ZNF358, ZNF438

Column: 41467_2020_15706_MOESM15_ESM.xlsx-SD12_VEP_annotations-Unnamed_17
Caption: loci, one from the European subset meta-analysis, and 6 previously reported loci (Supplementary Data **12**)  Supplementary Data 12
Genes (248): ACO2, ACVR2B, ADCY5, ADGRL3, ADPRHL1, AFF1, AKAP6, ALDH18A1, ALPK3, ARHGAP24, ARHGEF40, ARID2, ARIH2, ARMH3, ASTN2, ATP6V0E1, BEND7, BMPR1A, BMPR2, BNIP1, C10orf71, C1orf185, CAB39L, CACNA1D, CACNA1G, CAMK2D, CARMIL1, CASKIN2, CAV1, CAV2, CBX8, CCBE1, CCDC141, CCDC7, CDC42BPA, CDC7, CDH13, CDKN1A, CDKN2C, CEP85L, CHD1L, CHD6, CHRM2, CNOT1, COL13A1, COQ8A, CORO2B, CREBRF, CRYAB, CRYBG2, CSHL1, CTDSPL, DAG1, DALRD3, DCLK3, DEK, DERL3, DGKB, DLC1, DLG1, DMRTA2, DNAH11, DPT, DSP, DTNA, EEF1AKMT1, EFCAB5, ELMO1, EML4, ENTPD1, EPAS1, EXOG, FAAP20, FADS1, FADS2, FAF1, FAT1, FBXO11, FBXO32, FER, FERMT2, FGF12, FGF14, FGF18, FGF5, FGFR1, FGFR2, FIGN, FLRT2, FMO5, FNDC3B, FOXP1, FREM2, FRMD4B, GAREM1, GET4, GFM1, GH1, GJA1, GOLGA4, HCFC2, HCN1, HCN4, HDGFL1, ITGA9, KCND3, KCTD10, KDM1B, KIAA1755, KRTCAP2, LAMB2, LDB3, LRCH1, LRMDA, LRRFIP2, LXN, MACF1, MAP7D1, MARF1, MARK3, MEIS1, MICU2, MINK1, MKLN1, MLF1, MLH1, MMAB, MOBP, MPPED2, MSX2, MTUS1, MVK, MYH11, MYH6, MYH7, MYOCD, MYOZ2, MYRIP, NAV2, NCKAP5, NDE1, NDRG4, NFIA, NFKBIA, NICN1, NKD2, NKX2-5, NPR3, NR3C1, NUBP2, OAZ2, OBSCN, OBSL1, OGA, PAM, PCNX3, PDE3A, PDLIM5, PDZRN3, PHF5A, PHLDB2, PLCD1, PLEC, POLR3H, PPARGC1A, PRKAB2, PRKAR2A, PRKCA, PRRX1, PSMA5, PTK2, QRICH1, RARRES1, RASSF3, RBPMS, RBPMS2, RCAN2, RFX4, RHOA, RIC8B, RNF144B, SAMD8, SCN10A, SCN5A, SEMA3A, SENP2, SETD6, SFR1, SH3PXD2A, SIPA1L1, SIPA1L2, SLC12A7, SLC25A20, SLC25A26, SLC27A6, SLC35F1, SLC67A2, SLC8A1, SLK, SMYD3, SORBS1, SPSB3, SPTBN1, SRGAP1, SRL, SSBP3, SSH2, SSPN, STAC, STK11, STN1, STRN, SYNE2, SYNPO2L, TBX3, TBX5, TCF21, TCTN3, TESC, TFEB, THRB, TMEM182, TMEM198, TMEM26, TMEM59L, TOB2, TRAK1, TRANK1, TRDN, TRIP4, TRPM3, TSC22D2, TTN, UBE3B, USP28, WDR6, WNT11, XPO4, XPO7, XYLB, ZCCHC24, ZFPM1, ZFPM2, ZMIZ1, ZNF358, ZNF438, ZNF592, ZNF609

Column: 41467_2020_15706_MOESM15_ESM.xlsx-SD12_VEP_annotations-Unnamed_18
Caption: loci, one from the European subset meta-analysis, and 6 previously reported loci (Supplementary Data **12**)  Supplementary Data 12
Genes (236): ACO2, ACVR2B, ADCY5, ADGRL3, ADPRHL1, AFF1, AKAP6, ALDH18A1, ALPK3, ARHGAP24, ARHGEF40, ARID2, ARIH2, ARMH3, ASTN2, ATP6V0E1, BEND7, BMPR1A, BMPR2, BNIP1, C10orf71, CAB39L, CACNA1D, CACNA1G, CAMK2D, CARMIL1, CASKIN2, CAV1, CAV2, CBX8, CCBE1, CCDC141, CCDC7, CDC42BPA, CDC7, CDH13, CDKN1A, CDKN2C, CEP85L, CHD1L, CHD6, CHRM2, CNOT1, COL13A1, COQ8A, CORO2B, CREBRF, CRYAB, CSHL1, CTDSPL, DAG1, DALRD3, DCLK3, DEK, DERL3, DGKB, DLC1, DLG1, DMRTA2, DNAH11, DPT, DSP, DTNA, EEF1AKMT1, EFCAB5, ELMO1, EML4, ENTPD1, EPAS1, EXOG, FADS1, FADS2, FAF1, FAT1, FBXO11, FBXO32, FER, FERMT2, FGF12, FGF14, FGF18, FGF5, FGFR1, FGFR2, FIGN, FLRT2, FMO5, FNDC3B, FREM2, FRMD4B, GAREM1, GET4, GFM1, GH1, GJA1, GOLGA4, HCN1, HCN4, HDGFL1, ITGA9, KCND3, KCTD10, KDM1B, KIAA1755, KRTCAP2, LAMB2, LDB3, LRCH1, LRMDA, LRRFIP2, LXN, MACF1, MAP7D1, MARF1, MARK3, MEIS1, MICU2, MINK1, MLF1, MLH1, MMAB, MOBP, MPPED2, MSX2, MTUS1, MVK, MYH11, MYH6, MYH7, MYOCD, MYOZ2, MYRIP, NAV2, NCKAP5, NDE1, NDRG4, NFIA, NFKBIA, NICN1, NKD2, NKX2-5, NPR3, NUBP2, OAZ2, OBSCN, OBSL1, OGA, PCNX3, PDE3A, PDLIM5, PDZRN3, PHF5A, PHLDB2, PLCD1, PLEC, POLR3H, PPARGC1A, PRKAB2, PRKAR2A, PRKCA, PRRX1, PSMA5, PTK2, QRICH1, RARRES1, RASSF3, RBPMS, RBPMS2, RCAN2, RFX4, RHOA, RIC8B, SAMD8, SCN10A, SCN5A, SENP2, SETD6, SFR1, SH3PXD2A, SIPA1L1, SLC12A7, SLC25A20, SLC25A26, SLC27A6, SLC35F1, SLC67A2, SLC8A1, SLK, SMYD3, SORBS1, SPSB3, SPTBN1, SRGAP1, SRL, SSBP3, SSH2, SSPN, STAC, STK11, STN1, STRN, SYNE2, SYNPO2L, TBX3, TBX5, TCF21, TCTN3, TESC, TFEB, THRB, TMEM182, TMEM198, TMEM26, TMEM59L, TOB2, TRANK1, TRDN, TRIP4, TRPM3, TSC22D2, TTN, UBE3B, USP28, WDR6, WNT11, XPO4, XPO7, XYLB, ZCCHC24, ZFPM1, ZFPM2, ZMIZ1, ZNF358, ZNF438, ZNF592, ZNF609

Column: 41467_2020_15706_MOESM20_ESM.xlsx-SD17_PhenoScanner_GWAS_traits-Unnamed_1
Caption: loci were associated with other traits, including AF and coronary heart disease (Supplementary Data **17**)  Supplementary Data 17
Genes (33): ALPK3, ASTN2, CNOT1, COQ8A, DPT, EFCAB5, EPAS1, FER, FGF5, FNDC3B, HCN1, HCN4, HDGFL1, KIAA1755, LAMB2, MPPED2, NFIA, NFKBIA, NR2F1, PCNX3, PDLIM5, PHF5A, PRKCA, RBPMS, SEMA3A, SLC6A15, SSBP3, STRN, SUB1, TCF21, TFEB, TMEM59L, UBE3B

Column: 41467_2020_15706_MOESM6_ESM.xlsx-SD3_GWS_loci_in_Multi-PR-Supplementary_Data_3_Previously_not_reported_PR_interval_loci_in_the_multi-ancestry_meta-analysis_N_141
Caption: We performed a primary meta-analysis including 29**3**  Supplementary Data 3
Genes (120): ADCY5, ADGRL3, ADRB1, AKAP6, ALPK3, ARHGEF40, ARID2, ASTN2, BEND7, C10orf71, CACNA1G, CARMIL1, CAVIN2, CCBE1, CCDC7, CDC7, CDH2, CDKN1A, CHRM2, CNOT1, COL13A1, COQ8A, CORO2B, CRYAB, CRYBG2, CSHL1, DEK, DERL3, DGKB, DLC1, DLG1, DNAH11, DPT, DSP, DTNA, EDN2, EFCAB5, ELMO1, EML4, EPAS1, FBXO11, FGF12, FGF14, FGF18, FGF5, FGFR2, FLRT2, FNDC3B, FREM2, GAREM1, GET4, GJA5, HCFC2, HCN1, HCN4, HDGFL1, HLX, HSPG2, KIAA1755, LAMB2, LSM3, MAP7D1, MARK3, MINK1, MPPED2, MTUS1, NCKAP5, NFIA, NFKBIA, NR2F1, PCNX3, PDE3A, PDLIM5, PHF5A, PLPP7, PRKCA, PRPS1L1, PRRX1, PTK2, RAP2B, RBPMS, RBPMS2, RCAN2, RIC8B, RYR2, SEMA3A, SIPA1L2, SLC12A7, SLC27A6, SLC6A15, SMYD3, SPSB3, SPTBN1, SRD5A3, SRGAP1, SRL, SSBP3, SSPN, STARD4, STK11, STRN, SUB1, SYNE2, TCF21, TESC, TFEB, THRB, TMEM198, TMEM26, TMEM59L, TRAK1, TRPM3, TSC22D2, UBE3B, USP28, WT1, XPO7, ZFPM1, ZMIZ1, ZNF358

Column: 41467_2020_15706_MOESM18_ESM.xlsx-SD15_HaploReg_Annotations-Unnamed_2
Caption: loci were located within regulatory elements that are present in heart tissues (Supplementary Data **15**)  Supplementary Data 15
Genes (160): ADCY5, ADGRL3, ADPRHL1, ADRB1, AFF1, AKAP6, ALPK3, ARHGAP24, ARHGEF40, ARID2, ASTN2, BEND7, C10orf71, CAB39L, CACNA1G, CAMK2D, CARMIL1, CAVIN2, CCBE1, CCNL1, CDC7, CDH13, CDH2, CDKN1A, CHRM2, CNOT1, COL13A1, COQ8A, CORO2B, CRYAB, CRYBG2, CSHL1, DEK, DERL3, DGKB, DLC1, DLG1, DNAH11, DPT, DSP, DTNA, EFCAB5, ELMO1, EML4, EOMES, EPAS1, EPS15, FAT1, FBXO11, FERMT2, FGF12, FGF14, FGF18, FGF5, FGFR1, FGFR2, FIGN, FLRT2, FNDC3B, FOXP1, FREM2, FRMD4B, GAREM1, GET4, GJA1, GJA5, HAND2, HCFC2, HCN1, HCN4, HDGFL1, HLX, HSPG2, ID2, KCND3, KIAA1755, KLHL38, KRTCAP2, LAMB2, LRCH1, LSM3, MACF1, MAP7D1, MARK3, MEIS1, MINK1, MKLN1, MPPED2, MTUS1, MYBPHL, NAV2, NCKAP5, NFIA, NFKBIA, NR2F1, OBSCN, PAM, PCNX3, PDLIM5, PDZRN3, PHF5A, PHLDB2, PLEC, PLPP7, PPARGC1A, PRKCA, PRPS1L1, PRRX1, PTK2, RAP2B, RBPMS, RBPMS2, RCAN2, RIC8B, RYR2, SEMA3A, SENP2, SIPA1L2, SKI, SLC12A7, SLC25A26, SLC27A6, SLC35F1, SLC6A15, SLC8A1, SMYD3, SPSB3, SPTBN1, SRD5A3, SRGAP1, SRL, SSBP3, SSPN, STARD4, STK11, STRN, SUB1, SYNE2, SYNPO2L, TCF21, TESC, TFEB, THRB, TLE3, TMEM182, TMEM198, TMEM26, TMEM59L, TOP1, TRAK1, TRPM3, UBE3B, USP28, WNT11, XPO7, ZFPM1, ZFPM2, ZMIZ1, ZNF358, ZNF438

Column: 41467_2020_15706_MOESM21_ESM.xlsx-SD18_insilico_plausible_genes-Unnamed_7
Caption: annotations for potential candidate genes at the 149 loci are summarized in Supplementary Data **18**  Supplementary Data 18
Genes (126): ADCY5, ADGRL3, ADRB1, AKAP6, ALPK3, ARHGEF40, ARID2, ASTN2, AZIN1, BEND7, BMPR2, C10orf71, CACNA1G, CASKIN2, CAVIN2, CCBE1, CCDC7, CDC7, CDH2, CDKN1A, CHRM2, CNOT1, COL13A1, COQ8A, CORO2B, CRYAB, CRYBG2, CSHL1, DEK, DERL3, DGKB, DLC1, DLG1, DNAH11, DPT, DSP, DTNA, EDN2, EFCAB5, ELMO1, EML4, EPAS1, FBXO11, FER, FGF12, FGF14, FGF18, FGF5, FGFR2, FLRT2, FNDC3B, FREM2, GAREM1, GET4, GJA5, HCFC2, HCN1, HCN4, HDGFL1, HLX, HSPG2, KIAA1755, LAMB2, LSM3, MAP7D1, MARK3, MINK1, MPPED2, MTUS1, MYH11, MYOZ2, NCKAP5, NFIA, NFKBIA, NR2F1, PCNX3, PDE3A, PDLIM5, PHF5A, PLPP7, PRKCA, PRPS1L1, PRRX1, PTK2, RAP2B, RBPMS, RBPMS2, RCAN2, RIC8B, RNF24, RYR2, SEMA3A, SIPA1L2, SLC12A7, SLC27A6, SLC6A15, SMYD3, SPSB3, SPTBN1, SRD5A3, SRGAP1, SRL, SSBP3, SSPN, STARD4, STK11, STRN, SUB1, SYNE2, TCF21, TESC, TFEB, THRB, TMEM198, TMEM26, TMEM59L, TRAK1, TRPM3, TSC22D2, UBE3B, USP28, WT1, XPO7, ZFPM1, ZMIZ1, ZNF358

Column: 41467_2020_15706_MOESM21_ESM.xlsx-SD18_insilico_plausible_genes-Unnamed_9
Caption: annotations for potential candidate genes at the 149 loci are summarized in Supplementary Data **18**  Supplementary Data 18
Genes (12): C10orf71, CBX8, CHD1L, CNOT1, DALRD3, DNAH11, DSP, EFCAB5, FREM2, OBSL1, RBPMS2, SPSB3

Column: 41467_2020_15706_MOESM21_ESM.xlsx-SD18_insilico_plausible_genes-Unnamed_12
Caption: annotations for potential candidate genes at the 149 loci are summarized in Supplementary Data **18**  Supplementary Data 18
Genes (18): CBX8, CFAP68, CHRM2, DEK, DNAH11, EDN2, MLF1, MMP11, NPIPA5, PLPP7, QRICH1, RCAN2, SLC6A6, SYNE2, THRB, TRAK1, TRIP4, WDR73

Column: 41467_2020_15706_MOESM21_ESM.xlsx-SD18_insilico_plausible_genes-Unnamed_13
Caption: annotations for potential candidate genes at the 149 loci are summarized in Supplementary Data **18**  Supplementary Data 18
Genes (32): ABCB5, ATP6V0E1, CDC42BPA, CDH2, DTNA, EFCAB5, ETV1, FAM8A1, GPR33, GRIP2, HEATR5B, IGFBP5, INTS10, KCNK5, KIF26B, LYPD1, MTMR7, NBEAL1, NDRG2, NTMT2, NUDT5, PDE4DIP, SLC45A2, SNIP1, SPTBN1, TAFA2, TBC1D16, TEX2, TGFBR3, TOB2, WDFY4, ZNF608

Column: 41467_2020_15706_MOESM21_ESM.xlsx-SD18_insilico_plausible_genes-Unnamed_14
Caption: annotations for potential candidate genes at the 149 loci are summarized in Supplementary Data **18**  Supplementary Data 18
Genes (84): ADCY5, ADGRL3, ADRB1, C10orf71, CAVIN2, CCBE1, CDC42BPA, CDH2, CDKN1A, CHRM2, CLOCK, COL13A1, CORO6, CRLF1, DLC1, DLG1, DPT, DSP, DTNA, EML4, ENO3, EPAS1, FBXO11, FGF12, FGF18, FGF5, FGFR2, FHL2, FLRT2, FNDC3B, FREM2, GAREM1, GJA5, HCN4, HLX, HSPG2, IRX3, ITGAV, MAP3K3, MAP7D1, MARCKS, MGAT5, MMP11, MPPED2, MTUS1, NFIA, NPR3, NR2F1, NREP, PDE3A, PDLIM5, PRKCA, PRRX1, PTK2, RAP2B, RBPMS, RBPMS2, RCAN2, RFX4, RYR2, SEMA3D, SIPA1L2, SLC12A7, SLC27A6, SRGAP1, SRL, SSBP3, SSPN, STK11, SUN1, SYNE2, TCF21, TESC, TFEB, TMEM26, TMTC2, TRAK1, TSC22D2, USP28, ZFPM1, ZMIZ1, ZNF358, ZNF608, ZNF683

Column: 41467_2020_15706_MOESM21_ESM.xlsx-SD18_insilico_plausible_genes-Unnamed_15
Caption: annotations for potential candidate genes at the 149 loci are summarized in Supplementary Data **18**  Supplementary Data 18
Genes (47): ADGRL3, ADRB1, AKAP6, ALPK3, ARID2, ATP5F1D, BMPR2, CACNA1G, CAVIN2, CDH2, CHRM2, CNOT1, COL13A1, DLC1, DNAH11, DSP, DTNA, EPAS1, ETV1, FGFR2, FHL2, FLRT2, GJA5, HCN1, HCN4, MTUS1, MYH11, MYOZ2, NPR3, NR2F2, PDLIM5, PRKCA, PTK2, RIC8B, RYR2, SEMA3A, SLC25A20, SPEG, SPTBN1, SRD5A3, SRL, STRN, SYNE2, TCF21, TGFBR3, WT1, ZMIZ1

Column: 41467_2020_15706_MOESM21_ESM.xlsx-SD18_insilico_plausible_genes-Unnamed_16
Caption: annotations for potential candidate genes at the 149 loci are summarized in Supplementary Data **18**  Supplementary Data 18
Genes (16): ALPK3, BMPR2, CRYAB, DNAH11, DSP, DTNA, ETV1, GJA5, HCN4, MYH11, MYOZ2, NR2F2, PDE3A, RYR2, SLC25A20, SYNE2

Column: 41467_2020_15706_MOESM11_ESM.xlsx-SD8_GWS_loci_across_MAs-Unnamed_1
Caption: meta-analyses (Fig. 1). A total of 202 genome-wide significant loci (P < 5 × 10−**8**)  Supplementary Data 8
Genes (184): ADCY5, ADGRL3, ADPRHL1, ADRB1, AFF1, AKAP6, ALPK3, ARHGAP24, ARHGEF40, ARID2, ASTN2, AZIN1, BEND7, BMPR2, C10orf71, CAB39L, CACNA1G, CAMK2D, CARMIL1, CASKIN2, CASQ2, CAVIN2, CCBE1, CCDC7, CCNL1, CDC7, CDH13, CDH2, CDKN1A, CFDP1, CHRM2, CNKSR3, CNOT1, COL13A1, COQ8A, CORO2B, CRYAB, CRYBG2, CSHL1, DEK, DERL3, DGKB, DLC1, DLG1, DNAH11, DPT, DSP, DTNA, EDN2, EFCAB5, ELMO1, EML4, ENTPD6, EOMES, EPAS1, EPS15, FAT1, FBXL7, FBXO11, FER, FERMT2, FGF12, FGF14, FGF18, FGF5, FGFR1, FGFR2, FIGN, FLRT2, FNDC3B, FOXP1, FREM2, FRMD4B, GAREM1, GET4, GJA1, GJA5, HAND2, HCFC2, HCN1, HCN4, HDGFL1, HLX, HSPG2, ID2, KCND3, KIAA1755, KLF12, KLHL38, KRTCAP2, LAMB2, LRCH1, LSM3, MACF1, MAP7D1, MARK3, MEIS1, MINK1, MKLN1, MLF1, MPPED2, MTUS1, MYBPHL, MYH11, MYOZ2, NAV2, NCKAP5, NFIA, NFKBIA, NR2F1, OBSCN, PAM, PCNX3, PDE3A, PDLIM5, PDZRN3, PHF20L1, PHF5A, PHIP, PHLDB2, PLEC, PLPP7, PPARGC1A, PRKCA, PRPS1L1, PRRX1, PTK2, RAP2B, RBPMS, RBPMS2, RCAN2, RIC8B, RYR2, SEMA3A, SENP2, SIPA1L2, SKI, SLC12A7, SLC25A26, SLC27A6, SLC35F1, SLC6A15, SLC8A1, SMTN, SMYD3, SPSB3, SPTBN1, SRD5A3, SRGAP1, SRL, SSBP3, SSPN, STARD4, STK11, STRN, SUB1, SYNE2, SYNPO2L, TAB2, TCF21, TESC, TFEB, THRB, THSD4, TLE3, TMEM182, TMEM198, TMEM26, TMEM59L, TOP1, TRAK1, TRAM2, TRPM3, TSC22D2, UBE3B, USP28, WNT11, WT1, XPO7, ZFPM1, ZFPM2, ZMIZ1, ZNF358, ZNF438

Column: 41467_2020_15706_MOESM16_ESM.xlsx-SD13_eQTLs-Unnamed_1
Caption: atrial appendage (RAA) tissue samples from the Genotype-Tissue Expression (GTEx; https://gtexportal.org/home/) project18. Variants at **13**  Supplementary Data 13
Genes (58): ADCY5, ALPK3, CAB39L, CACNA1G, CCDC7, CDC7, CDH13, CHRM2, CNOT1, COQ8A, CRYAB, CRYBG2, CSHL1, DEK, DERL3, DNAH11, EDN2, EFCAB5, FAT1, FGFR1, GAREM1, GJA1, GJA5, HCN1, KRTCAP2, LAMB2, LRCH1, LSM3, MACF1, MPPED2, MYH11, PDZRN3, PHF5A, PLEC, PLPP7, PRKCA, RBPMS2, RCAN2, SKI, SLC25A26, SLC27A6, SLC35F1, SPTBN1, SRL, SSBP3, STRN, SUB1, SYNE2, SYNPO2L, TESC, THRB, TMEM182, TMEM26, TOP1, TRAK1, UBE3B, WNT11, ZNF358

Column: 41467_2020_15706_MOESM16_ESM.xlsx-SD13_eQTLs-Unnamed_7
Caption: atrial appendage (RAA) tissue samples from the Genotype-Tissue Expression (GTEx; https://gtexportal.org/home/) project18. Variants at **13**  Supplementary Data 13
Genes (77): ADCY5, ALPK3, AMT, ARL14EP, CAB39L, CBX8, CDC7, CDH13, CFAP68, CHDH, CHRM2, COQ8A, DALRD3, DDX42, DEK, DNAH11, DRICH1, DUSP29, EDN2, EFCAB5, EFNA1, FAT1, FTSJ3, GBA1, GFM1, GOLGA6L4, HCN1, IHO1, IL17D, KDM1B, LRCH1, LXN, MAP3K3, MEI1, MLF1, MMAB, MRPL37, MTSS1, MYOZ1, NCKIPSD, NDRG4, NPIPA5, NPR3, PDZRN3, PLEC, PLPP7, POFUT4, PRKCA, QRICH1, RBM6, RCAN2, SETD6, SH3PXD2A, SLC25A26, SLC25A27, SLC6A6, SSBP3, STRN, SYNE2, TCTN3, TDRD6, TESC, THBS3, THRB, TMEM182, TMEM26, TPMT, TRAK1, TRIM63, TRIP4, VDAC2, VILL, WDR6, WDR73, WNT11, ZNF358, ZNF589

Column: 41467_2020_15706_MOESM19_ESM.xlsx-SD16_HiC-Unnamed_1
Caption: interactions in a LV tissue Hi-C dataset19. Forty-eight target genes were identified (Supplementary Data **16**)  Supplementary Data 16
Genes (143): ADCY5, ADGRL3, ADPRHL1, ADRB1, AFF1, AKAP6, ALPK3, ARHGAP24, ARHGEF40, ARID2, ASTN2, BEND7, BMPR2, C10orf71, CAB39L, CAMK2D, CARMIL1, CASKIN2, CAVIN2, CCDC7, CCNL1, CDC7, CDH13, CDH2, CDKN1A, CHRM2, CNOT1, COL13A1, COQ8A, CORO2B, CRYBG2, CSHL1, DEK, DERL3, DGKB, DLC1, DLG1, DNAH11, DPT, DSP, DTNA, EFCAB5, EOMES, EPAS1, EPS15, FAT1, FER, FERMT2, FGF12, FGF14, FGF18, FGFR1, FGFR2, FIGN, FLRT2, FNDC3B, FOXP1, FREM2, FRMD4B, GAREM1, GJA1, GJA5, HCFC2, HCN1, HCN4, HDGFL1, HLX, HSPG2, ID2, KCND3, KIAA1755, KLHL38, LAMB2, LRCH1, LSM3, MACF1, MAP7D1, MARK3, MEIS1, MKLN1, MLF1, MPPED2, MTUS1, MYH11, MYOZ2, NAV2, NCKAP5, NFIA, NFKBIA, NR2F1, OBSCN, PAM, PDLIM5, PDZRN3, PHF5A, PHLDB2, PPARGC1A, PRKCA, PRPS1L1, PRRX1, PTK2, RAP2B, RBPMS, RBPMS2, RCAN2, RIC8B, RYR2, SIPA1L2, SKI, SLC25A26, SLC27A6, SLC35F1, SLC8A1, SMYD3, SPTBN1, SRD5A3, SRGAP1, SRL, SSBP3, SSPN, STARD4, STRN, SUB1, SYNE2, SYNPO2L, TCF21, TFEB, THRB, TLE3, TMEM182, TMEM26, TMEM59L, TOP1, TRAK1, TSC22D2, UBE3B, USP28, WNT11, XPO7, ZFPM2, ZMIZ1, ZNF358, ZNF438

Column: 41467_2020_15706_MOESM19_ESM.xlsx-SD16_HiC-Unnamed_10
Caption: interactions in a LV tissue Hi-C dataset19. Forty-eight target genes were identified (Supplementary Data **16**)  Supplementary Data 16
Genes (149): ABCB5, ACAA1, ADAMTS19, ADCY9, ADGRL3, AP3M1, ARHGAP24, ATP6V0E1, BCR, BNIP1, BPTF, CAB39L, CAMK2D, CARMIL1, CAV2, CCDC7, CDC42BPA, CDH13, CDH2, CH25H, CHD6, CHRM2, CSRNP3, CTNNB1, DCUN1D2, DDHD1, DENND1B, DICER1, DLC1, DTNA, EFCAB5, ENPP4, ESR2, ETV1, EXOG, FAM177A1, FAM8A1, FAM91A1, FAT1, FGF12, FNDC3B, FOXC1, FOXP1, FRMD4B, FSIP2, GPR33, GRIP2, GSTO1, HDAC9, HEATR5B, HOMER3, HRK, HSF2, IGFBP5, IL25, INTS10, INTS9, ITGA9, ITPR2, KCNK5, KDR, KIF26B, KIFAP3, LRCH1, LYPD1, MACF1, MAP1LC3B2, MARK3, MCU, MLH1, MORN1, MPPED2, MTMR7, MYOCD, NAV2, NBEAL1, NDRG2, NEK10, NFIA, NNMT, NOPCHAP1, NR3C1, NREP, NSG2, NTMT2, NUDT5, OAT, PAIP1, PAPPA, PDE4DIP, PDLIM5, PDZRN3, PHLDB2, PLEKHS1, PLN, PRL, RAP2B, REC114, RIC8B, RIOK1, RPGRIP1L, RPRD1B, RYR2, SAP18, SCN11A, SCN5A, SIPA1L1, SIPA1L2, SLC40A1, SLC45A2, SLC8A1, SNIP1, SPTBN1, SRSF3, SSBP3, SSR3, STMN1, STN1, SULT1C3, SUPT20H, SYCP1, TAAR1, TACC1, TAFA2, TATDN1, TBC1D16, TBX3, TBX5, TEX2, TGFBR3, TLE4, TMEM182, TMEM232, TMEM247, TOB2, TSC22D2, TTC23L, TTN, TUT4, USP48, UVRAG, WDFY4, XPOT, ZCCHC24, ZCCHC4, ZEB1, ZFPM2, ZNF24, ZNF608

Column: 41467_2020_15706_MOESM22_ESM.xlsx-SD19_gene_literature_review-Unnamed_1
Caption: potential candidate genes at the 149 loci are summarized in Supplementary Data 18 and **19**  Supplementary Data 19
Genes (119): ADCY5, ADGRL3, ADRB1, AKAP6, ALPK3, ARHGEF40, ARID2, ASTN2, BEND7, C10orf71, CACNA1G, CCBE1, CCDC7, CDC7, CDH2, CDKN1A, CHRM2, CNOT1, COL13A1, COQ8A, CORO2B, CRYAB, CRYBG2, CSHL1, DEK, DERL3, DGKB, DLC1, DLG1, DNAH11, DPT, DSP, DTNA, EDN2, EFCAB5, ELMO1, EML4, EPAS1, FBXO11, FGF12, FGF14, FGF18, FGF5, FGFR2, FHL2, FLRT2, FNDC3B, FREM2, GAREM1, GET4, GJA5, HCFC2, HCN1, HCN4, HDGFL1, HLX, HSPG2, KIAA1755, LAMB2, LSM3, MAP7D1, MARK3, MINK1, MPPED2, MTUS1, NCKAP5, NFIA, NFKBIA, NR2F1, PCNX3, PDE3A, PDLIM5, PHF5A, PRKCA, PRPS1L1, PRRX1, PTK2, RAP2B, RBPMS, RBPMS2, RCAN2, RIC8B, RNF24, RYR2, SEMA3A, SIPA1L2, SLC12A7, SLC27A6, SLC6A15, SMYD3, SPSB3, SPTBN1, SRD5A3, SRGAP1, SRL, SSBP3, SSPN, STARD4, STK11, STRN, SUB1, SYNE2, TCF21, TESC, TFEB, THRB, TMEM198, TMEM26, TMEM59L, TRAK1, TRPM3, TSC22D2, UBE3B, USP28, WT1, XPO7, ZFPM1, ZMIZ1, ZNF358

Column: 41467_2020_15706_MOESM22_ESM.xlsx-SD19_gene_literature_review-Unnamed_10
Caption: potential candidate genes at the 149 loci are summarized in Supplementary Data 18 and **19**  Supplementary Data 19
Genes (19): CBX8, CFAP68, DEK, EDN2, L3MBTL2, MMP11, MYOZ2, NDRG4, NPIPA5, PLPP7, SLC6A6, STRN, SYNE2, TESC, THRB, TRAK1, TRIP4, WDR73, ZNF358

Column: 41467_2020_15706_MOESM22_ESM.xlsx-SD19_gene_literature_review-Unnamed_11
Caption: potential candidate genes at the 149 loci are summarized in Supplementary Data 18 and **19**  Supplementary Data 19
Genes (33): ABCB5, ATP6V0E1, CDC42BPA, CDH2, CH25H, DTNA, EFCAB5, ETV1, FAM8A1, GPR33, GRIP2, HEATR5B, IGFBP5, INTS10, KCNK5, KIF26B, LYPD1, MTMR7, NBEAL1, NDRG2, NTMT2, NUDT5, PDE4DIP, SLC45A2, SNIP1, SPTBN1, TAFA2, TBC1D16, TEX2, TGFBR3, TOB2, WDFY4, ZNF608

Column: 41467_2020_15706_MOESM22_ESM.xlsx-SD19_gene_literature_review-Unnamed_12
Caption: potential candidate genes at the 149 loci are summarized in Supplementary Data 18 and **19**  Supplementary Data 19
Genes (87): ADCY5, ADGRL3, ADRB1, C10orf71, CAVIN2, CCBE1, CDC42BPA, CDH2, CDKN1A, CHRM2, CLOCK, COL13A1, CORO6, CRLF1, DEK, DLC1, DLG1, DPT, DSP, DTNA, EML4, ENO3, EPAS1, FBXO11, FGF12, FGF18, FGF5, FGFR2, FHL2, FLRT2, FNDC3B, FREM2, GAREM1, GJA5, HCN1, HCN4, HLX, HSPG2, IRX3, ITGAV, MAP3K3, MAP7D1, MARCKS, MFSD1, MGAT5, MMP11, MPPED2, MSX2, MTUS1, NFIA, NPR3, NR2F1, NREP, PDE3A, PDLIM5, PRKCA, PRRX1, PTK2, RAP2B, RBPMS, RBPMS2, RCAN2, RFX4, RYR2, SEMA3D, SIPA1L2, SLC12A7, SLC27A6, SRGAP1, SRL, SSBP3, SSPN, STK11, SUN1, SYNE2, TCF21, TESC, TFEB, TMEM26, TMTC2, TRAK1, TSC22D2, USP28, ZFPM1, ZNF358, ZNF608, ZNF683
